Source: Rummagene, which extracts columns of genes from supplementary tables. Genes are given as human symbols even where the study used another organism, and not in the table's order.

Genes (9): ITGA10 ITGA3 ITGA4 ITGA6 ITGB1 ITGB2 ITGB3 ITGB4 ITGB7
Column: fonc-11-751875.nxml--GENE
Caption: of integrin subunits in cutaneous melanoma patients and control groups ( Figure 1 and **Table 1**)  Aberrant expression of integrin subunits in SKCM patientsITGA3ITGA4ITGA6ITGA10ITGB1ITGB2ITGB3ITGB4ITGB7

Paper: PMC8514842
